Paper: PMC11591233
Gene lists read by software from the paper's tables and supplementary files (Rummagene). Names were converted to human gene symbols, whatever the organism studied; row order is not kept.

Column: Table1.XLSX-Supplementary_Table_1-PCD-related_genes
Genes (1161): AATF ABCA2 ABCB9 ABCC1 ABL1 ABL2 ACAA2 ACACA ACER2 ACKR3 ACO1 ACP2 ACP5 ACSF2 ACSL1 ACSL3 ACSL4 ACSL5 ACSL6 ACVR1 ACVR1B ADGRE2 ADORA1 ADPRS ADRA1A ADRB2 AEN AGA AGT AGTR2 AIFM1 AIFM2 AIM2 AIRE AKR1C1 AKR1C2 AKR1C3 AKT1 ALOX12 ALOX15 ALOX5 AMBRA1 ANXA6 AP1B1 AP1G1 AP1M1 AP3B2 APAF1 APPL1 AR ARHGEF2 ARL6IP5 ARMC10 ARRB2 ASAH2 ATF3 ATF4 ATF6 ATG101 ATG13 ATG14 ATG2A ATG2B ATG5 ATG7 ATM ATP13A2 ATP2A1 ATP2A3 ATP5IF1 ATP5MC3 ATP6V0A1 ATP6V0A2 ATP6V0B ATP6V0C ATP6V0D1 ATP6V0D2 ATP6V0E1 ATP6V0E2 ATP6V1A ATP6V1B1 ATP6V1B2 ATP6V1C1 ATP6V1C2 ATP6V1D ATP6V1E1 ATP6V1E2 ATP6V1G1 ATP6V1G2 ATP6V1H AUP1 AVP BACH1 BAD BAG3 BAG5 BAG6 BAK1 BAX BBC3 BCAP31 BCL10 BCL2 BCL2A1 BCL2L1 BCL2L10 BCL2L11 BCL2L12 BCL2L14 BCL2L2 BCL3 BCLAF1 BDKRB2 BDNF BECN1 BID BIK BIRC2 BIRC3 BIRC6 BLOC1S2 BMF BMP4 BMP5 BMPR1B BNIP3 BNIP3L BOK BRCA1 BRCA2 BRSK2 BTK C9orf72 CA9 CAAP1 CALCOCO2 CAMK2B CAMKK2 CAMP CAPN1 CAPN2 CAPNS1 CARS1 CASP1 CASP10 CASP12 CASP2 CASP3 CASP4 CASP5 CASP6 CASP8 CASP8AP2 CASP9 CAV1 CBS CCAR2 CCK CD14 CD24 CD27 CD28 CD38 CD3E CD44 CD5 CD68 CD70 CD74 CD84 CDC37 CDIP1 CDK5 CDK5R1 CDKN1A CDKN2D CEBPB CFLAR CHAC1 CHCHD10 CHEK2 CHGA CHMP1A CHMP2A CHMP2B CHMP3 CHMP4A CHMP4B CHMP4C CHMP5 CHMP6 CHMP7 CHUK CIB1 CIDEB CISD1 CISD2 CLEC16A CLN3 CLN5 CLNK CLTA CLTB CLTC CLTCL1 CLU COL2A1 CP CPLX2 CPTP CRADD CREB3 CREB3L1 CRH CRIP1 CRYAB CS CSF2 CSNK2A1 CSNK2A2 CTH CTNNA1 CTNS CTSA CTSB CTSC CTSD CTSE CTSF CTSG CTSH CTSK CTSL CTSO CTSS CTSW CTSZ CTTN CUL1 CUL2 CUL3 CUL4A CUL5 CX3CL1 CX3CR1 CXCL12 CYBB CYCS CYLD CYP1B1 DAB2IP DAP DAP3 DAPK1 DAPK2 DAPK3 DAPL1 DAXX DBH DCC DCN DDIAS DDIT3 DDIT4 DDRGK1 DDX3X DDX47 DDX5 DEDD DEDD2 DEF8 DELE1 DEPDC5 DEPP1 DEPTOR DHRSX DIABLO DIDO1 DNAJA1 DNAJC10 DNASE2 DNASE2B DNM1L DPF2 DPP4 DRAM1 DRAM2 DYRK2 E2F1 E2F2 EDA2R EEF1A1 EEF1A2 EIF2AK2 EIF2AK3 EIF2AK4 EIF4G1 EIF4G2 ELANE ELAPOR1 ELL3 EMC2 ENO1 ENTPD4 EP300 EPHA2 EPM2A EPO ERBB3 ERCC4 ERCC6 ERN1 ERN2 ERO1A ERP29 EXOC1 EXOC4 EXOC7 EXOC8 EYA1 EYA2 EYA3 EYA4 FADD FADS2 FAF1 FAIM FAIM2 FAM162A FANCD2 FAS FASLG FASTK FBH1 FBXL2 FBXO7 FBXW7 FDFT1 FEM1B FER FES FEZ1 FEZ2 FGA FGB FGF10 FGFR1 FGFR3 FGG FGR FHIT FIGNL1 FIS1 FLCN FNIP2 FOXF1 FOXK1 FOXK2 FOXO1 FOXO3 FSTL1 FTH1 FTL FTMT FUCA1 FXN FYCO1 FYN FZD5 FZD9 G0S2 G6PD GAA GAB2 GABARAP GALC GALNS GAPDH GATA1 GATA2 GATA4 GBA1 GCC2 GCLC GCLM GDNF GFAP GFRAL GGA1 GGA2 GGA3 GGCT GHITM GLA GLB1 GLS2 GLUD1 GLUD2 GM2A GNAI2 GNAI3 GNPTAB GNPTG GNS GOLGA2 GOT1 GPER1 GPR137 GPR137B GPSM1 GPX1 GPX4 GRINA GSDMA GSDMB GSDMC GSDMD GSDME GSK3A GSK3B GSKIP GSS GSTP1 GUSB GZMB HAX1 HDAC1 HDAC6 HERC1 HERPUD1 HEXA HEXB HGF HGS HGSNAT HIC1 HIF1A HINT1 HIP1 HIP1R HIPK1 HIPK2 HMGB1 HMGB2 HMGCR HMOX1 HNRNPK HPS6 HRAS HRK HSBP1 HSP90AA1 HSPA1A HSPA1B HSPA8 HSPB1 HSPB8 HTR2B HTRA2 HTT HUWE1 HYAL1 HYAL2 HYOU1 ICAM1 IDS IDUA IFI16 IFI27 IFI27L1 IFI27L2 IFI6 IFNAR1 IFNAR2 IFNB1 IFNG IFNGR1 IFNGR2 IGF1 IGF2R IKBKB IKBKE IKBKG IL10 IL10RA IL12A IL13 IL13RA2 IL18 IL19 IL1A IL1B IL2 IL20RA IL33 IL4 IL4R IL6 IL6R IL7 INCA1 ING2 ING5 INHBA INHBB INS IREB2 IRF1 IRF2 IRF9 IRGM ITGA6 ITGAM ITGAV ITM2C ITPR1 ITPRIP IVNS1ABP JAK1 JAK2 JAK3 JMY JUN KAT5 KAT8 KDM1A KDM4A KDR KEAP1 KIF1B KIF25 KIT KITLG KLHL22 KLHL3 KRT18 KRT8 KXD1 LACRT LAMP1 LAMP2 LAMP3 LAMTOR1 LAMTOR2 LAMTOR3 LAMTOR4 LAMTOR5 LAPTM4A LAPTM4B LAPTM5 LARP1 LAT LAT2 LCK LEP LEPR LGALS12 LGALS3 LGALS8 LGALS9 LGMN LIPA LPCAT3 LRRK2 LRSAM1 LTBR LY96 LYN LZTS1 M6PR MADD MAEL MAGEA3 MAN2B1 MANBA MAP1LC3A MAP1LC3B MAP1LC3C MAP2K5 MAP3K5 MAP3K7 MAP6 MAPK15 MAPK3 MAPK7 MAPK8 MAPK8IP1 MAPK8IP2 MAPK9 MAPT MARCHF7 MAZ MCL1 MCOLN1 MDM2 MEFV MELK MET MFF MFN2 MFSD8 MIA MID2 MIF MILR1 MKNK2 MLH1 MLKL MLLT11 MLST8 MMP1 MMP9 MNT MOAP1 MPO MPV17L MRGPRX2 MSH2 MSH6 MSX1 MT1G MT3 MTCL1 MTCL2 MTCL3 MTDH MTM1 MTMR3 MTMR4 MTMR8 MTMR9 MTOR MUC1 MUL1 MYBBP1A MYH9 NACC2 NAGA NAGLU NAGPA NANOS3 NAPSA NBN NCK1 NCK2 NCOA4 NDEL1 NDUFA13 NDUFS3 NEDD4 NEU1 NFATC4 NFE2L2 NFKB1 NFS1 NGF NGFR NHERF1 NKX3-1 NLE1 NLRC4 NLRP1 NLRP2 NLRP3 NLRP6 NLRP7 NME5 NMT1 NOC2L NOD1 NOD2 NOG NOL3 NONO NOS3 NOX1 NPC1 NPC2 NPRL2 NQO1 NR4A2 NR4A3 NRBP2 NUPR1 OGG1 OPA1 OPTN ORMDL3 OSBPL7 OTUB1 P2RX4 P2RX7 P4HB PADI4 PAFAH1B2 PAK2 PAK5 PARK7 PARP1 PARP2 PAWR PCBP1 PCBP2 PCGF2 PDCD10 PDCD5 PDCD6 PDIA3 PDK1 PDK2 PDPK1 PDX1 PEA15 PEBP1 PELI3 PERP PF4 PGAM5 PGD PHB2 PHF23 PHIP PHKG2 PHLDA3 PIAS4 PIDD1 PIH1D1 PIK3C2A PIK3C3 PIK3CA PIK3CB PIK3CD PIK3CG PIK3R1 PIK3R2 PIM2 PINK1 PIP4K2A PIP4K2B PIP4K2C PIP4P1 PJVK PLA2G15 PLA2G3 PLA2G4A PLAGL2 PLAUR PLCG1 PLEKHF1 PLEKHM1 PLEKHM2 PLK2 PLK3 PLSCR3 PMAIP1 PML POLB POLDIP2 POU4F1 POU4F2 PPARD PPIA PPID PPIF PPM1F PPP1CA PPP1R13B PPP1R15A PPP2R1B PPP3CC PPP3R1 PPT1 PPT2 PRDX2 PRELID1 PRKAA1 PRKAA2 PRKAB1 PRKAB2 PRKACA PRKAG1 PRKAG2 PRKAG3 PRKCA PRKCD PRKD1 PRKDC PRKN PRKRA PRNP PRODH PROM2 PSAP PSAPL1 PSEN1 PSMD10 PSME3 PTEN PTGDR PTGDS PTGIS PTGS2 PTH PTPMT1 PTPN1 PTPN2 PTPN22 PTPRC PTTG1IP PYCARD QARS1 QSOX1 RAB34 RAB39B RAB3A RAB3GAP1 RAB3GAP2 RAB7A RAB8A RAC2 RACK1 RAF1 RALB RASIP1 RB1 RB1CC1 RBCK1 RELA RET RETREG1 RETREG3 RFFL RHEB RHOA RHOT1 RHOT2 RIPK1 RIPK2 RIPK3 RMC1 RNF146 RNF152 RNF183 RNF186 RNF31 RNF34 RNF41 RNF5 ROCK1 RPL11 RPL26 RPL8 RPS27L RPS3 RPS6KB1 RPS7 RPTOR RRAGA RRAGB RRAGC RRAGD RRP8 RTKN2 RTL10 RUBCN RUBCNL RUFY4 S100A13 S100A8 S100A9 SAT1 SAT2 SCAF11 SCARB2 SCFD1 SCG2 SCN2A SCOC SCRT2 SEC22B SELENOK SELENOS SENP1 SEPTIN4 SERINC3 SERPINE1 SESN1 SESN2 SESN3 SFN SFPQ SFRP1 SFRP2 SGMS1 SGPL1 SGPP1 SGSH SH3BP4 SH3GLB1 SH3RF1 SHARPIN SHH SHISA5 SIAH1 SIAH2 SIRT1 SIRT2 SIVA1 SKIL SLC11A1 SLC11A2 SLC17A5 SLC1A5 SLC25A5 SLC38A9 SLC39A14 SLC39A8 SLC3A2 SLC40A1 SLC7A11 SLC8A1 SMAD3 SMCR8 SMG1 SMPD1 SNAI1 SNAI2 SNAP23 SNAPIN SNCA SNRNP70 SNW1 SNX16 SNX32 SNX4 SNX5 SNX6 SOD1 SOD2 SORL1 SORT1 SP100 SPAG9 SPATA2 SPHK2 SPTLC1 SPTLC2 SQLE SQSTM1 SRC SREBF1 SREBF2 SRPX SST SSTR3 STAT1 STAT2 STAT3 STAT4 STAT5A STAT5B STAT6 STBD1 STEAP3 STING1 STK11 STK24 STK25 STK3 STK4 STRADB STUB1 STX4 STXBP1 STXBP2 STYXL1 SUMF1 SUPT5H SVIP SYK SYNPO2 SYTL4 SYVN1 TAB2 TAB3 TAF9 TAF9B TBC1D14 TBC1D25 TBK1 TCF7L2 TCIRG1 TERT TEX264 TF TFDP1 TFDP2 TFEB TFPT TFRC TGFB1 TGFB2 TGFBR1 THBS1 TICAM1 TICAM2 TIGAR TIMM50 TIMP3 TIRAP TLK2 TLR3 TLR4 TM2D1 TMBIM1 TMBIM6 TMC8 TMEM102 TMEM106B TMEM109 TMEM117 TMEM14A TMEM150A TMEM150B TMEM150C TMEM161A TMEM39A TMEM39B TMEM59 TNF TNFAIP3 TNFRSF10A TNFRSF10B TNFRSF10C TNFRSF12A TNFRSF1A TNFRSF1B TNFRSF25 TNFSF10 TNFSF12 TOMM7 TOPORS TP53 TP53BP2 TP53INP1 TP53INP2 TP63 TP73 TPCN1 TPCN2 TPD52L1 TPP1 TPT1 TRADD TRAF1 TRAF2 TRAF5 TRAF7 TRAP1 TREM2 TRIAP1 TRIB3 TRIM13 TRIM14 TRIM21 TRIM22 TRIM27 TRIM32 TRIM34 TRIM38 TRIM39 TRIM5 TRIM6 TRIM65 TRIM68 TRIM8 TRIML1 TRIML2 TRPM7 TSC1 TSC2 TSLIG3A TSPO TXNDC12 TYK2 TYROBP UACA UBA5 UBB UBE2K UBE4B UBQLN1 UBQLN2 UBQLN4 UCHL1 UFC1 UFL1 UFM1 ULK1 UMOD UNC13D UNC5B URI1 USP10 USP13 USP21 USP28 USP30 USP33 USP36 USP47 UVRAG VAMP7 VAMP8 VDAC1 VDAC2 VDAC3 VNN1 VPS13C VPS13D VPS26A VPS26B VPS33A VPS33B VPS35 VPS4A WAC WASHC1 WDFY3 WDR24 WDR35 WDR41 WDR6 WDR81 WIPI2 WNT4 WWOX XBP1 XIAP YAP1 YBX3 YWHAB YWHAE YWHAG YWHAH YWHAQ YWHAZ ZBP1 ZC3H12A ZC3HC1 ZDHHC3 ZEB1 ZFYVE16 ZKSCAN3 ZMPSTE24 ZMYND11 ZNF205 ZNF385A ZNF385B ZNF622 ZSWIM2

Column: Table1.XLSX-Supplementary_Table_3-461_prognostic_PCDs
Genes (461): AATF ABCB9 ABCC1 ABL1 ACACA ACP2 ACSL3 ACSL6 ACVR1 ACVR1B ADORA1 ADRA1A AGA AIFM2 AKR1C3 AP1B1 AP1M1 APAF1 APPL1 AR ARHGEF2 ARMC10 ARRB2 ATF4 ATG101 ATG13 ATG5 ATG7 ATP13A2 ATP6V0A1 ATP6V0A2 ATP6V0B ATP6V0C ATP6V0D1 ATP6V0D2 ATP6V0E1 ATP6V1A ATP6V1C1 ATP6V1C2 ATP6V1D ATP6V1E1 ATP6V1E2 ATP6V1H AUP1 BAD BAG3 BAG5 BAG6 BAK1 BAX BCL10 BCL2L12 BCL2L2 BID BMF BRCA1 BRCA2 BRSK2 CAPN1 CAPNS1 CASP10 CASP2 CASP6 CASP8 CASP8AP2 CCAR2 CD24 CDK5 CDK5R1 CDKN2D CHEK2 CHGA CHMP2B CHMP3 CHMP4A CHMP4B CHMP5 CHMP7 CISD1 CISD2 CLN3 CLTA CLTB CLTC CREB3 CREB3L1 CRYAB CSNK2A1 CSNK2A2 CTH CTNNA1 CTNS CTSA CTSC CTSD CTSO CTTN CUL1 CUL2 CUL4A CYBB CYCS DAP DAP3 DAXX DDIAS DDIT3 DDX47 DEDD DEF8 DNAJC10 DNM1L DPF2 DRAM1 DRAM2 DYRK2 E2F1 E2F2 EIF2AK2 EIF4G1 EIF4G2 ENO1 EPO ERO1A ERP29 EXOC1 EYA3 FADD FAF1 FAIM FANCD2 FASTK FBH1 FBXL2 FEZ2 FGA FGB FIGNL1 FOXK1 FOXK2 FOXO1 FTH1 FTL FYN FZD5 G6PD GALNS GAPDH GBA1 GCC2 GGA1 GGA3 GGCT GLA GLB1 GM2A GNAI2 GNAI3 GNS GPR137 GPX4 GRINA GSDMC GSDME GSK3A GSK3B GSKIP GSS HAX1 HDAC1 HEXB HGS HINT1 HMGB2 HMOX1 HNRNPK HRAS HSBP1 HSP90AA1 HSPA8 HSPB1 HSPB8 HTRA2 HTT HUWE1 HYAL2 IFI27L2 IFNAR2 IFNGR2 IGF1 IGF2R IKBKE IL12A ING2 ING5 ITGAM ITGAV IVNS1ABP KDM1A KDM4A KEAP1 KIF1B KITLG KXD1 LAMTOR1 LAMTOR3 LAMTOR5 LAPTM4A LAPTM4B LARP1 LAT2 LGALS3 LGALS9 LTBR LY96 M6PR MADD MANBA MAP3K7 MAPK3 MAPK7 MAPT MARCHF7 MAZ MCL1 MELK MFF MILR1 MLH1 MLST8 MMP1 MMP9 MNT MSH2 MSH6 MSX1 MTCL1 MTCL2 MTDH MTMR8 MUL1 MYBBP1A NACC2 NAGA NAGPA NBN NCK1 NCK2 NEU1 NFS1 NHERF1 NLE1 NMT1 NOC2L NOD1 NOD2 NONO NOX1 NPC1 NPC2 NPRL2 NQO1 NUPR1 OGG1 OPTN OTUB1 P2RX4 PAFAH1B2 PAK2 PARK7 PARP1 PARP2 PCBP2 PCGF2 PDCD10 PDCD5 PDCD6 PDK1 PEA15 PGAM5 PGD PHF23 PHIP PIAS4 PIDD1 PIH1D1 PIK3CB PIP4K2A PIP4K2B PIP4K2C PIP4P1 PLA2G15 PLAGL2 PLEKHM1 PLEKHM2 PPARD PPIA PPM1F PPP1CA PPP1R13B PPP1R15A PPP2R1B PPT1 PRELID1 PRKAA2 PRKAG1 PRKCD PRKD1 PRKDC PRKRA PRNP PSAP PSEN1 PSMD10 PSME3 PTPMT1 PTPN1 QARS1 RAB7A RACK1 RALB RBCK1 RELA RET RHEB RHOA RHOT1 RHOT2 RIPK2 RMC1 RNF183 RNF34 RPL11 RPL8 RPS27L RPS7 RRAGC RRAGD RRP8 RTKN2 RTL10 RUBCN S100A13 S100A8 S100A9 SCAF11 SCFD1 SCOC SENP1 SERPINE1 SESN2 SFN SFPQ SGSH SH3GLB1 SHARPIN SHISA5 SIAH1 SLC17A5 SLC1A5 SLC25A5 SLC3A2 SLC7A11 SMCR8 SNAPIN SNRNP70 SNW1 SNX16 SNX32 SNX5 SNX6 SORT1 SPATA2 SPTLC2 SQLE SQSTM1 SRC STK24 STK25 STK3 STK4 STX4 STXBP1 STXBP2 STYXL1 SUPT5H SVIP TAF9 TBK1 TFDP1 TFDP2 TFPT TFRC TGFB1 TIGAR TIMM50 TLK2 TM2D1 TMBIM1 TMEM109 TMEM39A TMEM39B TNFRSF12A TPCN1 TPD52L1 TPP1 TRAF2 TRAF5 TREM2 TRIAP1 TRIB3 TRIM21 TRIM27 TRIM32 TRIM5 TRIM6 TRIM65 TRIM68 TSLIG3A TSPO TXNDC12 UBA5 UBE2K UBE4B UBQLN2 UBQLN4 UCHL1 UFC1 UNC5B URI1 USP13 USP21 USP28 USP33 USP36 VDAC1 VDAC2 VPS26A VPS33A VPS33B VPS35 WAC WDR35 WDR41 WDR6 WIPI2 XIAP YWHAB YWHAE YWHAG YWHAH YWHAQ YWHAZ ZC3HC1 ZDHHC3 ZEB1 ZKSCAN3 ZMPSTE24 ZNF205 ZNF385B ZNF622
